Gene lists read by software from the paper's tables and supplementary files (Rummagene). Names were converted to human gene symbols, whatever the organism studied; row order is not kept.

Genes (10): GCLM, GLUD1, GRIA1, GRIA2, GRM1, GRIA4, SLC1A2, GCLC, GLUL, SLC1A3
Column: v1.xml-Table_1-Gene

Genes (16): GAD2, SLC1A2, GAD1, GLUL, GRIA2, GRIN2A, GLUD2, GCLM, GRIA4, GRM1, GRIA1, SLC1A3, SLC1A4, GCLC, GRIK2, SLC17A6
Column: v1.xml-Table_2-Average_Signal_Intensity_n_2

Paper: PMC3306448
